Gene lists read by software from the paper's tables and supplementary files (Rummagene). Names were converted to human gene symbols, whatever the organism studied; row order is not kept.

Genes (11): CD8A, CD86, CD33, ICOS, FUT4, IL3RA, CD163, CD28, ITGAE, ENTPD1, NCAM1
Column: 12979_2024_463_MOESM1_ESM.pdf-0-Unnamed_2; 12979_2024_463_MOESM1_ESM.pdf-1-Unnamed_2

Paper: PMC11600645
